Paper: PMC11869955
Source: Rummagene, which extracts columns of genes from supplementary tables. Genes are given as human symbols even where the study used another organism, and not in the table's order.

Column: BLOODA_ADV-2024-013826-mmc1.pdf-3-Antigen
Genes (12): B3GAT1, CCR4, CCR6, CD27, CD28, CD38, CD4, CD8A, CXCR3, CXCR5, IL7R, NCAM1

Column: BLOODA_ADV-2024-013826-mmc1.pdf-5-Antigen
Genes (12): CCR6, CCR7, CD19, CD4, CD40LG, CD8A, CTLA4, CXCR3, CXCR5, IL7R, NCAM1, SELL
